Source: Rummagene, which extracts columns of genes from supplementary tables. Genes are given as human symbols even where the study used another organism, and not in the table's order.

Genes (723): A2M, ABCA8, ABI3BP, ACAP1, ACKR1, ACOX2, ACTA2, ACTC1, ACTN1, ADAMTS1, ADAMTS8, ADCY4, ADGRA2, ADH1B, AEBP1, AFAP1L2, AGR3, AGRN, AIF1, ALDH1A1, ALDH1A3, ALDH2, ALOX5AP, ANG, ANKRD35, ANLN, ANTXR2, ANXA1, ANXA5, AOC3, AOX1, AP1S2, APOD, APOL1, AQP1, ARHGAP15, ARHGAP24, ARHGAP4, ARHGAP9, ARMCX1, ASF1B, ASPA, ASPM, ATP1A2, ATP8B2, ATP8B4, AUNIP, AURKA, AURKB, AXIN2, AXL, BAIAP2L1, BCL2, BHMT2, BIN1, BIN2, BNC2, BOC, BORA, BUB1, BUB1B, C1QA, C1QB, C1QC, C1R, C1S, C1orf162, C1orf54, C7, CA9, CALD1, CALM1, CAMK2N1, CAMSAP3, CASQ2, CAV1, CAVIN1, CAVIN2, CAVIN3, CBLC, CCDC120, CCDC24, CCL14, CCL19, CCL2, CCL5, CCN2, CCNA2, CCNB1, CCNB2, CCND2, CD14, CD163, CD1D, CD2, CD247, CD37, CD48, CD6, CD7, CD74, CD79A, CD8A, CDC20, CDC45, CDCA3, CDCA5, CDCA8, CDH11, CDH3, CDS1, CDT1, CENPA, CENPE, CENPF, CENPM, CEP55, CFAP410, CFD, CFI, CHGB, CHN1, CHRDL2, CHST15, CKAP2L, CLDN5, CLEC2B, CLEC3B, CLIC4, CLIP3, CNN1, CNN3, CNRIP1, CNTNAP1, COL14A1, COL15A1, COL16A1, COL18A1, COL21A1, COL5A1, COL6A2, COLEC12, COPZ2, CORO1A, COX7A1, CPA6, CPE, CPLX1, CPNE8, CPVL, CPXM1, CPXM2, CRB3, CRISPLD2, CRYAB, CSF1R, CSRP1, CTSG, CXADR, CXCL12, CYBB, CYBRD1, CYGB, CYP1B1, CYP27A1, CYP2U1, CYTH4, CYTIP, CYTL1, DAAM2, DACT1, DACT3, DAPK1, DCN, DDIT4L, DDR2, DECR2, DEGS1, DES, DIXDC1, DLGAP5, DNASE1L3, DOCK10, DOCK11, DOCK2, DPT, DPYD, DPYSL2, DPYSL3, DQX1, DTL, E2F2, ECHDC3, ECRG4, EDNRA, EFEMP1, EHD2, EMCN, EMILIN1, EMP3, ENPP2, EOMES, EPB41L2, EPB41L3, EPHA1, EPHA2, EPHX3, EPS8L1, ERO1A, ERRFI1, ESD, ESM1, ETV4, EVA1C, EVI2B, EVPL, F12, F13A1, F3, FABP6, FAIM2, FAM107A, FAM110A, FAM110B, FAM13A, FAM20C, FAM43A, FANCD2, FANCI, FAT3, FBLN2, FBLN5, FCER1A, FCER1G, FCHO1, FCRLB, FERMT2, FGF11, FGF9, FGL2, FHL1, FILIP1L, FLNA, FLNC, FLRT2, FNBP1, FOXF1, FPR1, FUT3, FXYD1, FXYD3, FXYD6, FYB1, FZD1, GABARAPL1, GABARAPL2, GAS1, GAS6, GAS7, GASK1B, GATA3, GATA5, GATM, GDPD2, GFPT2, GFRA2, GFUS, GHR, GIMAP1, GIMAP4, GIMAP5, GIMAP7, GIMAP8, GINS2, GJB2, GJB4, GJB6, GLIPR2, GLT8D2, GNA15, GNG10, GNG11, GNG2, GNG7, GPC2, GPM6B, GPR171, GPR183, GRHL1, GRHL2, GSK3B, GSN, GSTM5, GYPC, GZMA, GZMH, GZMK, HAS3, HAVCR2, HCLS1, HCST, HDC, HES1, HIC2, HILPDA, HLA-DMB, HLA-DPA1, HLA-DPB1, HLA-DQA1, HLA-DRA, HLA-DRB3, HLA-DRB4, HLA-F, HMGB3, HMMR, HOOK1, HOXA9, HROB, HSD17B6, HSPA12B, HSPB2, HSPB6, IFITM2, IFITM3, IGFBP3, IGFBP6, IGSF9, IGSF9B, IL10RA, IL1A, IL7R, INMT, IQGAP3, IRF8, ISL1, ISLR, ITGA8, ITGAL, ITGB2, ITK, ITM2A, ITPRID2, JAM2, JAM3, JAML, JAZF1, JCHAIN, JUP, KANK2, KCNIP3, KCNMB1, KIAA0513, KIF11, KIF15, KIF20A, KIF2C, KIF4A, KLF9, KLHL5, KLRB1, KLRK1, KNTC1, KRT17, KRT19, KRT7, KRT8, LAD1, LAMB2, LCN6, LCP2, LDB2, LHFPL6, LIFR, LILRB3, LIMS2, LITAF, LMCD1, LMNB2, LMO3, LMOD1, LPAR2, LPXN, LSR, LTBP4, LY86, LY96, MACROH2A2, MAMDC2, MAOB, MAP1A, MAP1B, MAP3K20, MAP4K1, MAPK13, MAPRE2, MARVELD3, MCM7, MCOLN2, MELK, MFAP4, MFAP5, MFGE8, MGLL, MIF, MMP11, MNDA, MOXD1, MPP1, MRGPRF, MS4A6A, MSRB3, MT1A, MT1M, MT1X, MT2A, MTFP1, MXRA7, MYADM, MYH11, MYH14, MYL9, MYLK, MYO1G, MYOM1, MYOT, MYOZ3, NAALAD2, NBEA, NCAM1, NCAPG, NCKAP1L, NDNF, NECTIN4, NES, NEXN, NFIX, NHSL3, NIBAN1, NIPSNAP1, NKG7, NLGN1, NQO1, NR2F1, NT5DC2, NUDT8, NUPR1, NUSAP1, OLFM1, OLFM4, OLFML1, OLFML3, OSBP2, P3H2, PAFAH1B3, PAK3, PALLD, PAM, PAMR1, PAPPA, PARVG, PBK, PCLAF, PCOLCE, PCOLCE2, PCP4, PCSK5, PDGFC, PDGFRB, PDK4, PDLIM3, PDPN, PDZD4, PELI2, PFKFB4, PGM5, PI16, PID1, PIMREG, PKD1, PLA2G2F, PLA2G4C, PLAAT4, PLAC9, PLCL2, PLEK, PLEKHA4, PLEKHO1, PLK4, PLPP3, PLPP7, PLPPR4, PLSCR4, PLXNB1, PMP22, PNMA1, PODXL2, POLQ, POU2F2, POU5F1, POU5F1B, PPARG, PPARGC1A, PPDPF, PPM1K, PPP1R12B, PPP1R14A, PRAC1, PRC1, PRDM8, PRICKLE1, PRICKLE2, PROS1, PRRT2, PRSS16, PRSS23, PRSS8, PRUNE2, PTGDS, PTGS1, PTH1R, PTK6, PTPRCAP, PTPRO, RAB25, RAB3IL1, RAD51AP1, RAD54L, RAMP1, RAP1GAP, RARRES2, RASL12, RASSF7, RBBP8NL, RBP1, RBP4, REEP1, REEP2, REM1, RGL1, RGS1, RGS11, RGS2, RHBDL3, RHOJ, RIMBP2, RIPPLY3, RNASE4, RNASE6, RNASEH2A, RNF128, RNF150, ROR2, RORB, RRAS, RUNX3, S100P, SACK1H, SAPCD2, SASH3, SAXO5, SBK1, SBSPON, SCARA3, SCARA5, SCNN1B, SCRG1, SDC1, SELENOM, SELENOP, SELP, SERINC2, SERPINA3, SERPINE2, SERPINF1, SERPING1, SETBP1, SFN, SFRP1, SFRP2, SGCA, SGCE, SH2B3, SH3GL2, SHMT2, SKP2, SLA, SLC15A1, SLC19A1, SLC20A1, SLC29A2, SLC2A1, SLC37A1, SLC38A1, SLC45A3, SLC46A2, SLC4A11, SLC52A2, SLC6A8, SLC7A4, SLC9A9, SLCO2B1, SLFN11, SLIT2, SMC4, SMOC2, SNAP25, SNCA, SORBS1, SORCS1, SORCS2, SOX4, SPAG4, SPAG5, SPARC, SPARCL1, SPEG, SPIRE1, SPOCK2, SPON1, SPRY1, SRPK1, SRPX, ST14, ST3GAL6, ST6GALNAC6, STAB1, STAP2, STARD13, STAT4, STEAP3, STIL, STOM, STON1, STX2, STX3, STXBP2, SULF2, SYNC, SYNE4, SYNM, SYNPO2, SYT11, TAGLN, TBC1D10C, TBX1, TCEAL2, TCEAL7, TCF4, TCN1, TEDC2, TEK, TENT5C, TGFB1I1, TGFB3, TGFBI, TGFBR2, TIMELESS, TIMP2, TIMP3, TINAGL1, TIPE3, TK1, TLR1, TMED10, TMEFF2, TMEM100, TMEM125, TMEM154, TMEM158, TMEM176A, TMEM25, TMEM51, TMEM54, TMEM71, TMEM74B, TMEM79, TMOD1, TMTC1, TNC, TNFRSF1B, TNFRSF21, TNFSF12, TOP2A, TOX3, TP53I3, TPM1, TPM2, TPX2, TRIM24, TRIP13, TROAP, TSC22D1, TSC22D3, TSHZ3, TSPAN4, TTK, TUBB6, TYROBP, UBE2C, UHRF1, VAMP5, VCAM1, VEGFA, VIM, VIPR2, WARS1, WAS, WDR72, WIPF1, WLS, WWC1, ZBTB16, ZBTB20, ZCCHC24, ZDHHC23, ZEB2, ZNF165, ZNF385D, ZNF440, ZNF521, ZNF536, ZNF683, ZSCAN16
Column: Data_Sheet_2.xlsx-Table_S1-Supplementary_Table_S1_The_list_of_DEGs
Caption: of DEGs is shown in Supplementary Figure S1, and all DEGs are listed in **Supplementary Table S1**  Click here for additional data file

Genes (485): ACBD4, ACLY, ACTL6A, ADAM17, ADCY3, ADCY7, ADIPOR2, AFG2A, AGPS, AIMP2, ALKBH7, AMD1, ANKS3, ANLN, ANP32E, ARHGAP11A, ARHGAP11B, ARHGAP21, ARL6IP6, ARMC1, ASAP1, ASAP2, ASCC3, ASF1B, ASPM, ATAD2, ATAD5, ATP13A3, ATP2A2, AUNIP, AURKA, AURKB, BARD1, BAZ1B, BIRC5, BMAL2, BORA, BRCA1, BRCA2, BRI3BP, BRIP1, BUB1, BUB1B, C4orf46, C9orf40, CAD, CALU, CCDC159, CCNA2, CCNB1, CCNB2, CCNE2, CCNK, CCSAP, CCT5, CCT6A, CD109, CDC20, CDC25A, CDC25B, CDC25C, CDC27, CDC45, CDC6, CDC7, CDCA2, CDCA3, CDCA4, CDCA5, CDCA7, CDCA8, CDK1, CDKN3, CDV3, CENPA, CENPE, CENPF, CENPI, CENPK, CENPL, CENPN, CENPO, CENPQ, CENPU, CENPW, CEP128, CEP55, CEP78, CEP85, CHAC2, CHAF1B, CHCHD3, CHEK1, CIP2A, CIRBP, CIT, CKAP2, CKAP2L, CKAP5, CKS1B, CKS2, CLSPN, CMSS1, COLGALT1, COMMD2, CORO1C, CPSF2, CRLF3, CSE1L, CSTF2, CTPS1, CTSV, CYRIB, DARS2, DBF4, DCLRE1B, DDX18, DDX21, DEK, DEPDC1, DEPDC1B, DHX9, DIAPH1, DIAPH3, DIP2B, DKC1, DLGAP5, DNA2, DNAAF5, DNAJC4, DNAJC9, DNMT1, DONSON, DSC2, DSCC1, DTL, E2F7, ECT2, EHBP1, EIF2S1, EIF4G1, EIF4H, ELOVL5, EMC1, EME1, ENO1, EPRS1, ERCC6L, ESCO2, ESPL1, EXO1, EXOC5, EZH2, FAM111B, FAM3B, FANCA, FANCB, FANCC, FANCI, FANCM, FBXL18, FBXO45, FBXO5, FEN1, FIGNL1, FIRRM, FOXM1, FOXN2, FUBP3, G2E3, GANAB, GAPVD1, GART, GGH, GINS1, GINS4, GMPS, GNA12, GNAI3, GNPNAT1, GPSM2, GSTCD, GTF2H3, GTF2IRD2, GTF2IRD2B, GTF3C4, GTSE1, H2AZ2, HACD2, HASPIN, HAT1, HAUS2, HDGF, HEATR1, HJURP, HMGB2, HMMR, HNRNPA2B1, HNRNPK, HNRNPR, HNRNPU, HROB, HSPA13, HYCC1, IARS1, IARS2, ICE1, IFT56, IGF2BP2, INCENP, INTS7, IPO7, IPO9, IPPK, IQGAP3, ITPR3, ITPRID2, KBTBD2, KCTD9, KIF11, KIF14, KIF15, KIF18A, KIF18B, KIF20A, KIF20B, KIF23, KIF24, KIF2A, KIF2C, KIF4A, KIFC1, KNL1, KNSTRN, KNTC1, KPNA2, KPNA4, KPNB1, KRTAP5-10, LAMP2, LIN54, LIN9, LMF1, LMNB1, LMNB2, LRR1, LRRC40, LRRC58, LRRC59, LUC7L, MAD2L1, MAP2K1, MASTL, MATCAP2, MBTPS2, MCFD2, MCM10, MCM2, MCM4, MCM6, MCM8, MCMBP, MDC1, MED14, MELK, MIS18BP1, MKI67, MMS22L, MORC4, MPHOSPH9, MSH2, MSH6, MTBP, MTFR2, MTHFD1, MTHFD2, MTPN, MYBL2, MZT1, NAA15, NAA35, NADSYN1, NCAPD2, NCAPD3, NCAPG, NCAPG2, NCAPH, NCBP1, NDC1, NDC80, NDE1, NEDD1, NEIL3, NEK2, NEMP1, NOP53, NPC1, NRAS, NRDC, NSD2, NUDCD1, NUF2, NUP153, NUP155, NUP160, NUP188, NUP205, NUP58, NUSAP1, OGDH, OIP5, ORC1, PAK2, PAQR4, PATL1, PBK, PCLAF, PCNA, PDCD10, PDIA6, PFDN5, PGK1, PHF19, PKMYT1, PLK1, PLK4, POLA1, POLD1, POLE2, POLE3, POLQ, POLR1G, PPAT, PPFIBP2, PRC1, PRIM1, PRIM2, PRKDC, PRMT5, PRPF4, PRR11, PSMA6, PSMC1, PSMC2, PSMC3IP, PSMD1, PSMD2, PSRC1, PTPN11, PTPN12, PTTG1, PURB, PUS7, QSER1, QSOX2, RABEP2, RACGAP1, RAD18, RAD21, RAD23B, RAD51, RAD51AP1, RAD54L, RALA, RAN, RAP2C, RBL1, RBPMS, RC3H2, RCOR1, RECQL, RFC3, RFC4, RFWD3, RIF1, RMI1, RNASEH1, RPL34, RRM1, RRM2, RTTN, RUMY1, RUMY2, SACK1D, SASS6, SERBP1, SET, SGF29, SGO1, SGO2, SHCBP1, SKA1, SKA2, SKA3, SLC16A1, SLC25A43, SLC31A1, SLC4A1AP, SLC71A2, SLF1, SMC1A, SMC2, SMC3, SMC4, SMC6, SMDT1, SPAG5, SPC25, SPDL1, SPIN4, SPINK1, SPTLC1, SRP72, SSRP1, ST3GAL5, STAG1, STIL, STK3, STRAP, STRIP2, STRN, SUPT16H, SUV39H2, TARS1, TBC1D31, TCF19, TEX2, TFDP1, TICRR, TIMELESS, TK1, TLE5, TMEM178A, TMEM219, TMEM38B, TMEM65, TMOD3, TMPO, TOP2A, TOPBP1, TPM3, TPX2, TRA2B, TRIP13, TROAP, TTK, TUBA1B, TUBA1C, TUBGCP3, TYMS, UBA2, UBE2C, UBE2T, UBE2V2, UBE3C, UBQLN1, UBXN2A, UCHL5, UHRF1, USP1, USP14, USP32, VANGL1, VKORC1L1, VRK2, VSIG2, WASHC5, WDHD1, WDR62, WDR76, XPO1, XPO5, XPOT, XRCC2, YARS1, YKT6, YWHAG, YWHAH, YWHAQ, ZBTB48, ZFP91, ZNF367, ZW10, ZWILCH, ZWINT
Column: Data_Sheet_2.xlsx-Table_S6-Supplementary_Table_S6_correlation_analysis_of_real_hub_genes
Caption: of DEGs is shown in Supplementary Figure S1, and all DEGs are listed in **Supplementary Table S1**  Click here for additional data file

Genes (498): ACLY, ACTL6A, AIMP2, AMD1, ANLN, ANP32E, ARHGAP11A, ARHGAP11B, ARHGEF39, ARMC1, ASF1B, ASPM, ATAD2, ATAD5, AUNIP, AURKA, AURKB, BARD1, BAZ1B, BIRC5, BLM, BORA, BRCA1, BRCA2, BRI3BP, BRIP1, BUB1, BUB1B, C18orf54, C4orf46, C5orf22, C5orf34, C9orf40, CAMSAP1, CANX, CASP8AP2, CBX3, CCDC138, CCDC159, CCDC18, CCNA2, CCNB1, CCNB2, CCNE2, CCNF, CCNK, CCSAP, CCT5, CCT6A, CDC20, CDC23, CDC25A, CDC25C, CDC42EP5, CDC45, CDC5L, CDC6, CDC7, CDCA2, CDCA3, CDCA4, CDCA5, CDCA7, CDCA8, CDK1, CDK2, CDKN3, CDT1, CEBPZ, CENPA, CENPE, CENPF, CENPH, CENPI, CENPK, CENPL, CENPN, CENPO, CENPQ, CENPU, CENPW, CEP128, CEP55, CEP78, CEP85, CEP97, CHAC2, CHAF1B, CHCHD3, CHEK1, CHML, CIP2A, CIT, CKAP2, CKAP2L, CKAP5, CKS1B, CKS2, CLSPN, CMSS1, COMMD2, CPSF2, CRLF3, CS, CSE1L, CSTF2, CUL2, DARS2, DBF4, DCK, DCLRE1B, DDIAS, DDX21, DDX46, DEK, DENR, DEPDC1, DEPDC1B, DHFR, DHX9, DIAPH1, DIAPH3, DKC1, DLGAP5, DNA2, DNAJC11, DNAJC9, DNMT1, DOLPP1, DONSON, DSCC1, DSN1, DTL, E2F1, E2F2, E2F7, ECT2, EIF2S1, EIF4G1, EIF4H, ELP1, EME1, EPRS1, ERCC6L, ESCO2, ESPL1, ETF1, EXO1, EXOC5, EXOSC2, EZH2, FAF2, FAM111B, FANCA, FANCB, FANCC, FANCD2, FANCG, FANCI, FANCM, FBXO45, FBXO5, FDPS, FEN1, FIGNL1, FIRRM, FOXM1, FUBP1, FUBP3, FXR1, G2E3, G3BP1, GANAB, GAPVD1, GART, GAS2L3, GEMIN5, GGH, GINS1, GINS2, GINS4, GLE1, GMPS, GNPNAT1, GPN3, GPRIN1, GPSM2, GRPEL2, GSTCD, GTF2E1, GTF2H3, GTF3C4, GTSE1, H2AZ1, H2AZ2, HASPIN, HAT1, HAUS2, HAUS6, HCFC1, HDGF, HEATR1, HELLS, HJURP, HMGB2, HMGN2, HMGXB4, HMMR, HNRNPA2B1, HNRNPAB, HNRNPC, HNRNPK, HNRNPL, HNRNPM, HNRNPR, HNRNPU, HROB, HSPA14, HSPD1, IARS1, IFT56, ILF2, INCENP, INIP, INTS7, IPO11, IPO9, IPPK, IQGAP3, KHDRBS1, KIF11, KIF14, KIF15, KIF18A, KIF18B, KIF20A, KIF20B, KIF22, KIF23, KIF24, KIF2A, KIF2C, KIF4A, KIFC1, KNL1, KNSTRN, KNTC1, KPNA2, KPNB1, L2HGDH, LBR, LIN54, LIN9, LMNB1, LMNB2, LRR1, LRRC40, LRRC58, MACROH2A1, MAD2L1, MAP2K1, MASTL, MAZ, MCM10, MCM2, MCM4, MCM5, MCM6, MCM7, MCM8, MCMBP, MDC1, MELK, MIS18A, MIS18BP1, MKI67, MMS22L, MND1, MPHOSPH9, MRPL3, MSH2, MSH6, MTBP, MTFR2, MTHFD1, MTHFD2, MYBL2, MZT1, NAA15, NAA35, NAA50, NCAPD2, NCAPD3, NCAPG, NCAPG2, NCAPH, NCBP1, NDC1, NDC80, NDE1, NEDD1, NEIL3, NEK2, NEMP1, NETO2, NIPA2, NLN, NOL11, NOLC1, NPM1, NRAS, NSD1, NSD2, NUDCD1, NUDCD2, NUF2, NUP153, NUP155, NUP160, NUP188, NUP205, NUP37, NUSAP1, ODF2, OIP5, ORC1, ORC6, PAICS, PAQR4, PARPBP, PBK, PCLAF, PCNA, PDCD10, PDCL, PDSS1, PIF1, PIMREG, PKMYT1, PLK1, PLK4, POC1A, POLA1, POLA2, POLD3, POLE2, POLE3, POLQ, PPAT, PPP6C, PRC1, PRIM1, PRIM2, PRKDC, PRMT5, PRPF4, PRR11, PSMA6, PSMC1, PSMC2, PSMC3IP, PSMD2, PSRC1, PTBP1, PTGES3, PTTG1, QSER1, QSOX2, RACGAP1, RAD18, RAD21, RAD23B, RAD51, RAD51AP1, RAD54L, RAN, RARS1, RBL1, RBM14, RBM15, RC3H2, RECQL, RFC1, RFC2, RFC3, RFC4, RFC5, RFWD3, RIF1, RMI1, RNASEH1, RNF138, RPA1, RRM1, RRM2, RUMY1, RUMY2, RUVBL1, SACK1D, SASS6, SCLT1, SDAD1, SENP1, SERBP1, SET, SFXN1, SGO1, SGO2, SHCBP1, SKA1, SKA2, SKA3, SLC25A5, SLC4A1AP, SLF1, SMC1A, SMC2, SMC3, SMC4, SMC6, SMG8, SPAG5, SPC25, SPDL1, SPTLC1, SRP72, SRSF10, SSRP1, SSX2IP, STAG1, STIL, STIP1, STMN1, STX17, SUPT16H, SUV39H2, SUZ12, TAF5, TARS1, TBC1D31, TCF19, TCOF1, TCP1, TDP1, TEX10, TEX30, TFDP1, TICRR, TIMELESS, TIPIN, TK1, TMEM38B, TMPO, TOP1, TOP2A, TOPBP1, TPM3, TPX2, TRA2B, TRIP13, TROAP, TSR1, TTF1, TTF2, TTK, TUBA1B, TUBA1C, TYMS, UBA2, UBE2C, UBE2T, UBE2V2, UBQLN1, UBXN7, UCHL5, UHRF1, UMPS, URB2, USP1, USP14, VBP1, VRK1, WDHD1, WDR3, WDR62, WDR76, XPO1, XPO5, XPOT, XRCC2, YME1L1, YWHAG, YWHAQ, ZNF367, ZNF695, ZW10, ZWILCH, ZWINT
Column: Data_Sheet_2.xlsx-Table_S6-Unnamed_3
Caption: of DEGs is shown in Supplementary Figure S1, and all DEGs are listed in **Supplementary Table S1**  Click here for additional data file

Genes (118): A4GALT, AACS, ABCA7, ACO1, ACOT4, ACP4, ACSS2, ADCY9, AFDN, ALAS1, ALDH1A3, ALG13, AMD1, AOX1, ATG4A, ATP6V1G1, B3GNT4, CA5A, CACNA2D1, CALM2, CARS2, CASP10, CASP9, CCL26, CD80, CDC16, CDH5, CHST2, CNDP1, CPT1A, CSNK1A1L, CXCL10, CYP2E1, CYP2F1, CYP46A1, DNA2, DSE, E2F1, EFTUD2, ENGASE, ENPP2, ENPP3, EPHX2, F2, F2R, FCGR1A, GAL3ST1, GALNT4, GCK, GGPS1, GGT7, GLUD2, GP1BA, GRM5, HES5, HHIP, HLA-DOA, HLA-DRB4, HRAS, HS3ST3A1, HS3ST5, IDH3B, JMJD7-PLA2G4B, JUN, LNPEP, LSM5, MAOB, MBOAT2, METTL6, MLH3, MNAT1, MNX1, MPI, MTHFD2, NCAM2, NEIL2, NMNAT1, NPAS2, NT5C2, PATJ, PAX8, PDHB, PEMT, PIGP, PIK3R5, PLA2G15, PLCB2, POLR2G, PPCS, PTGFR, QDPR, RAD54L, RPE, RPE65, RPL35, SLC25A10, SLC27A5, SOAT1, SOS2, SRD5A3, SRM, SRPRA, ST6GALNAC4, STAT3, STX12, SULT1E1, SUV39H2, TAS2R60, TBPL2, TFDP1, TRIP6, TSC2, UGT1A10, UNC5B, UQCR10, XDH, XRCC4, ZAP70
Column: Data_Sheet_2.xlsx-Table_S9-Unnamed_2
Caption: of DEGs is shown in Supplementary Figure S1, and all DEGs are listed in **Supplementary Table S1**  Click here for additional data file

Genes (136): AASDHPPT, ABCG4, ACE2, ADCY6, ADCY8, AHCY, AKR1C4, ALAS2, ALDH1B1, ALDH3B1, ALPP, AP3B2, ATP6V1G1, B3GALT5, B3GALT6, B3GNT2, BRK1, CA5B, CACNB1, CALD1, CALM1, CALM2, CASP8, CASP9, CD4, CD80, CD86, CDC7, CHUK, COL6A2, COX10, CPT1C, CSAD, CYP2E1, CYP3A5, DARS2, DLST, DOLPP1, DTX3, E2F1, ECHS1, EGR1, ENPP3, EPN3, EXT2, F2R, FRS2, FZD1, GALK1, GALNT15, GART, GCK, GFPT2, GGT1, GLB1, GLUD2, GLYCTK, GP1BB, GPAM, GRM4, GRM5, HHIP, HLA-DOA, HLA-DOB, HLA-DRB5, HPSE, HRAS, IGF1, IMMP1L, JAM3, KIR2DL1, KLHL13, LRP5, LSM5, LSS, MAOA, MAOB, MAX, MEF2C, MPG, MPHOSPH6, MRE11, NAE1, NDUFA5, NEUROG3, NOG, NOTCH4, NT5C2, PAFAH1B1, PAPSS1, PCK2, PDHB, PDSS1, PER3, PIGW, PLA2G15, PLA2G6, PLCB1, PLCB2, PLXNB2, PMM2, POLD1, POLE4, POLR2G, POLR2H, PSMD11, PTGER2, PTGFR, RAF1, RPIA, RPL23, SFN, SGPP2, SLC27A4, SLC27A5, SOS2, SPHK1, SRM, ST6GALNAC3, STAT3, STAT4, STX2, TAF1L, TECR, TNF, TNFRSF13C, TNFSF10, TNFSF13, TUBA1A, UGT1A8, ULK3, UQCR10, VARS2, XDH, XRCC3, ZAP70
Column: Data_Sheet_2.xlsx-Table_S9-Unnamed_3
Caption: of DEGs is shown in Supplementary Figure S1, and all DEGs are listed in **Supplementary Table S1**  Click here for additional data file

Genes (152): ABAT, ABCD1, ACADS, ADCY8, ADCY9, ADI1, AFDN, AGXT2, AKR1C4, ALDH1B1, ALDH3B2, ALDH9A1, ALOX5, ALPG, APC2, ATP6V1G1, B3GNT2, BAAT, BECN1, BST1, BUD23, CA6, CALM1, CALM2, CASP8, CAT, CCDC6, CD80, CD86, CDC45, CDH3, CHPF, CHUK, COL6A3, COX8A, COXFA4, CXCL10, CYP2J2, CYP3A5, DLST, DYNLL2, E2F1, ECHS1, ELK1, ELK4, ENPP1, ENPP3, EPO, ERCC4, EXT1, FGF9, FN1, GALNTL5, GCK, GFPT2, GGA1, GGT5, GLA, GLB1, GLUD2, GLYCTK, GPD1, GSTP1, H2BC26, HGF, HLA-DOA, HLA-DOB, HLA-DRB5, HMGCS2, HPD, HPSE2, IARS2, IDO2, IFNA5, INPP1, IQSEC1, ITGAL, KLRC3, LIPG, LRP6, LTA, MALT1, MANBA, MAOA, MAPK8, ME3, MLH1, MTHFD2, MTREX, NCAM1, NDUFA5, NOTCH3, NOTCH4, NR3C2, OR11H4, PAK3, PANK3, PCK2, PDIA4, PER2, PGK2, PGM2, PIAS3, PIGM, PIP4K2B, PLA2G2E, PLCB2, PLPP3, PMM1, POLE3, POLL, POLR2E, POLR2H, PPARGC1A, PPP3R2, PRKCA, PRKCB, PSMD12, PTCH2, PTGER1, PTPN11, RAD51B, RAF1, RARS1, REN, RPE, RPL3, RPN1, RPS6KA6, RYR1, SF3A1, SFN, SMUG1, SORBS1, SOS2, SQLE, ST3GAL6, ST6GALNAC6, STAT1, STAT3, SULT1A4, TAF2, TFG, TNF, TNFRSF13C, TYMS, TYR, UGT1A10, UGT1A7, UGT2B28, VAMP5, VWF
Column: Data_Sheet_2.xlsx-Table_S9-Unnamed_4
Caption: of DEGs is shown in Supplementary Figure S1, and all DEGs are listed in **Supplementary Table S1**  Click here for additional data file

Genes (144): ABCC12, ACADL, ACADS, ACADSB, ACP6, ADCY6, ADCY8, ADCY9, AFDN, AHCY, ALAS2, ALDH1B1, ALDH3A2, ALDH9A1, ALG14, AMY2B, ANPEP, AOX1, B4GALNT1, B4GALT1, BIRC5, CA12, CA2, CACNB2, CALM1, CALM2, CASP7, CCL3L1, CD28, CD86, CHST1, CHUK, COXFA4, CPS1, CREB3L1, CS, CSNK1D, CYP3A4, CYP4A11, CYP7B1, DGKZ, DHFR, DTX3L, DYNC1LI2, EBP, EGFR, ELK1, ELOVL5, ENAH, ENPP1, ENPP3, EPHX1, FBP2, FTCD, FUT9, FZD4, GADD45B, GALC, GALE, GALK1, GALNT6, GAS1, GDF7, GGT1, GLB1, GLS2, GOSR2, GP1BB, GPD1L, GRHPR, GSTT2, HGF, HHEX, HLA-DOA, HLA-DOB, HNRNPA1L2, HSD3B2, IDI2, IFNA4, IFNA5, IGF1, IKBKG, IL9R, IPMK, IQSEC3, KLRD1, KNG1, KRT18, LPCAT1, MAN2B1, MAOB, MTOR, MVK, NBN, NDST3, NDUFA5, NLGN3, NOTCH2, OR52W1, PATL1, PDHA1, PGK1, PGLS, PIGN, PLA2G10, PLCB1, POLD2, POLE3, POLM, POLR2E, POLR2F, PPARGC1A, PPCDC, PPP3CC, PPP3R2, PRIM1, PRKCA, PRKCB, PTGER1, PTGER4, PTPN11, RAF1, RPL3L, SEPHS1, SLC11A1, SRP9, STAT1, STAT2, SULT1A3, TAB3, TAF4, TFG, TNF, TSC2, UBA6, UGT1A6, UGT1A7, UPB1, UQCR10, WAS, WASF2, XRCC1, XYLT1, ZBTB16
Column: Data_Sheet_2.xlsx-Table_S9-Unnamed_5
Caption: of DEGs is shown in Supplementary Figure S1, and all DEGs are listed in **Supplementary Table S1**  Click here for additional data file

Genes (153): AASDH, ABAT, ABCA1, ACADSB, ADCY6, ADCY8, AGXT2, AKR1C4, ALDH1B1, ALDH1L1, ALDH2, ALDH3A2, AOC2, APC2, ARG1, B3GNT5, B4GALT1, BST1, CA4, CA7, CACNB3, CALCRL, CALM1, CAT, CCL3L1, CD28, CD33, CDH4, CDKN2A, CHSY3, CHUK, CMA1, COL5A2, COXFA4, CRY1, CS, CXCL1, CYP2J2, CYP3A4, CYP3A5, CYP4A11, CYP51A1, DBF4, DGKE, DIAPH1, DNMT1, EGFR, EIF4B, ELOVL6, ENPP1, ERCC3, EXOSC4, F2R, FGB, FGF8, FZD1, FZD6, GAD1, GALE, GALNT5, GBA1, GGH, GGT1, GLB1, GLS2, GRK3, GSTP1, GSTT1, GUSB, HADHA, HES1, HGF, HLA-DOB, HLA-DRB3, HMGCS1, IFNA2, IFNA4, IGF1, IL2RG, INHBB, JUND, KLRC1, LAMA1, LPGAT1, MACROH2A1, MAFA, MAN1B1, MAOA, MAP2K4, NCOA4, NOTCH1, NOTCH3, NPY, OR5AU1, PAPSS2, PARVA, PDHA1, PDHA2, PDHB, PDPK1, PFKM, PIAS3, PIGS, PLA2G2A, PLA2G3, PLA2G6, PLCB1, PLCD1, POLE4, POLR1C, POLR2E, POLR2F, PPP3CC, PPP3R1, PPP3R2, PPT1, PRIM2, PRKCA, PRKCB, PRPS2, PSMD13, PTGER3, PTPN11, RAD52, RAF1, RFC1, RFK, RPL31, RPS6KA6, SF3B2, SFRP2, SGMS2, SNAI2, SNAP29, SRP14, ST3GAL2, STAT1, TAF7L, TLR9, TNFSF12, TRIM25, TXK, UBE2L6, UGT1A6, UGT1A8, UGT2B28, UQCR10, VAMP2, VARS2, WAS, WNT3A, XYLT1, YBX3
Column: Data_Sheet_2.xlsx-Table_S9-Unnamed_6
Caption: of DEGs is shown in Supplementary Figure S1, and all DEGs are listed in **Supplementary Table S1**  Click here for additional data file

Genes (161): AANAT, ABAT, ACADL, ACADM, ACOT2, ACP3, ADCY7, ADCY9, AKR1B10, ALDH1B1, ALDH2, ALG3, ANAPC1, ARG2, ARHGEF6, B3GNT7, BAAT, BHLHE41, BIRC3, BIRC5, BTC, CACNB3, CACNB4, CALCRL, CALM1, CCL2, CCL3, CD80, CDK1, CHST11, CLDN1, COL6A1, COX7C, CTSA, CXCL1, DCTN6, DGKD, DHCR7, EIF4E, ELK1, ENPP6, ERCC6, FBP2, FGF7, FN1, FUT9, FXYD4, FZD4, GAD1, GADD45B, GALNT16, GBA1, GBGT1, GCH1, GGT1, GLUD2, GMDS, GMPS, GPAM, GRK2, GRK3, GSTT2, GSTZ1, H3Y2, HAO1, HGF, HLA-DRB3, HMGB1, HPD, HSD17B4, HSD3B1, HYAL3, IFNA2, IFNA5, IGF1, IGF1R, IL3, INHBC, ITGAL, JMJD7-PLA2G4B, KLRC2, KRAS, LARS1, LEF1, MAFA, MALT1, MAOA, METTL6, MFSD8, MSH2, MTHFS, MVK, NDUFA5, NDUFS7, NEU4, NHEJ1, NNT, NOTCH1, NOTCH2, NUDT19, PAK4, PCK1, PDHA1, PGM2, PIGF, PLA2G4A, PLAT, PLCB3, PMM2, PNPT1, POLD4, POLR1D, POLR2F, POLR2I, PPA2, PPP2R2D, PPP3CC, PPP3R1, PPP3R2, PRKAR2B, PRKCA, PRKCB, PRKX, PRPF19, PSMB11, PTCH2, PTGIR, RAD51D, RAF1, RARA, RARB, RDH8, RFXAP, RHOA, RIPK2, RPL4, RPS6KA6, SDS, SEC61B, SEPHS2, SFRP1, SHC1, SLC12A2, SOCS1, SSH2, ST6GALNAC5, STX7, TAF1, TAP2, TAS2R42, TNF, TNFRSF8, TYK2, TYR, UGT1A7, UGT2B28, VAV1, VNN2, XYLT2, YARS2, ZIC2
Column: Data_Sheet_2.xlsx-Table_S9-Unnamed_7
Caption: of DEGs is shown in Supplementary Figure S1, and all DEGs are listed in **Supplementary Table S1**  Click here for additional data file

Genes (161): ABCA6, ACADM, ACAT2, ADCY5, ADCY6, ADCY9, ADRB3, ADSS2, ALAD, ALDH2, ALDH3A1, ALS2, AOC2, AOX1, APOA2, ATP5MF, B3GAT1, B4GALT1, BAD, BHLHE40, C6, CA2, CACNB3, CACNG1, CALM1, CARD11, CCL5, CD80, CD86, CHST14, COMP, COMT, CREB3L4, CREBBP, CTNNB1, CTSG, CTSZ, CYP27B1, CYP2C18, CYP3A4, DGKH, DHRS3, DPM2, EGF, EHHADH, EIF4EBP1, ENPP1, EP300, ERCC5, EXOSC2, FCER1G, FLAD1, FN1, FPGS, FUT7, FZD6, FZD7, GABARAPL1, GAD2, GADD45B, GALNTL6, GLS2, GLUD1, GNB4, GNS, GOT2, GP9, GSTT1, H2AC1, HERC1, HGD, IFNA4, IFNA5, IGF1, IL21R, ITGAM, KRAS, LALBA, LAMA1, LARS2, LEF1, LIG4, LPCAT4, MAGI2, MAP2K4, MAP3K20, MBOAT2, MDH2, METTL2B, MMP2, MT-CYB, MTFMT, MYD88, NEU2, NGEF, NLGN1, OR2M2, PAK2, PAX6, PDHA1, PDHA2, PFKFB4, PFKM, PGM2, PIAS3, PLA2G3, PLA2G5, PLCB4, PML, PMVK, POLE3, POLR2J, PPARGC1A, PPP1R14A, PPP3CC, PPP3R1, PRKCA, PRKCB, PSMA1, PTGER3, RARB, RFC3, RFC4, RFXAP, RHOA, RPL5, RRAS2, RRM2B, SCP2, SEC61B, SEC63, SERPIND1, SHC1, SLC2A4, SLC33A1, SNRNP27, SPHK2, ST3GAL1, ST3GAL2, STAT1, STX6, SULT1A1, TACR3, TAF9B, TAP2, TAS1R2, TNF, TNFSF10, TNN, TP73, TRDMT1, TUBB4A, UGT1A5, UPP2, UXS1, VNN1, WARS1, WASF1, WNT9B, XRCC2, YOD1
Column: Data_Sheet_2.xlsx-Table_S9-Unnamed_8
Caption: of DEGs is shown in Supplementary Figure S1, and all DEGs are listed in **Supplementary Table S1**  Click here for additional data file

Genes (161): AARS1, ACADM, ACAT1, ACAT2, ADRB2, ADSL, AKR1C3, AKR1D1, ALDH1B1, ALDH2, AMT, AOC2, AQP4, ATG12, ATP2A1, B3GAT1, B4GALT3, BAD, BIRC3, BUD23, CACNB4, CALM1, CCL11, CCL2, CCL3, CCL4, CCL5, CD28, CD36, CD38, CD86, CDKN1A, COXFA4, CPS1, CREBBP, CRYL1, CTBP2, CYP1A2, CYP2C18, DHCR24, DNMT3A, ELOVL2, ERBB2, FEN1, FGF6, FMN2, FN1, FUT2, FUT6, FXYD2, FZD7, FZD8, GALNT13, GATM, GGT6, GLS, GSTP1, GSTZ1, GTF2A1L, GTF2H5, H2AC7, HEMK1, HES1, HNRNPA3, HPRT1, HYAL4, IFNA2, IFNA4, IGF1, INHBA, ITGA11, ITGA4, ITGA9, ITGAM, JMJD7-PLA2G4B, JUP, LEF1, MAP3K5, MBL2, MBOAT1, MBOAT7, MDH1, MDM2, METTL6, MGAT5, MIOX, MSH6, MT-CO2, MTOR, NAGPA, NDST1, NDUFS7, NEU1, NEU2, NR1D1, OR2M7, PALS1, PANK1, PEX16, PFKL, PFKM, PGM2, PIGQ, PLA2G12B, PLA2G2E, PLA2G3, PLA2G4B, PLA2G4E, PLCB3, PLOD2, PMM1, POLD4, POLE3, POLR3D, PPP3R1, PPP3R2, PRKAG2, PRKCA, PSMD4, PTGIR, RAD51, RCHY1, RFC2, RFC5, RFX5, RICTOR, RPL32, SEMA4C, SH2D1B, SH2D2A, SKIC2, SLC2A1, SLC2A2, SLK, SMS, SPDYA, SPR, SRPRB, ST3GAL5, STMN1, STX1A, SULT2B1, TAP1, TAS1R1, THOP1, TNF, TNFSF10, TUBA1A, TUBB4B, TYR, UGDH, UGT1A5, UGT1A6, VANGL1, VARS1, VWF, WARS1, WNT9A, XDH, XIAP, YOD1
Column: Data_Sheet_2.xlsx-Table_S9-Unnamed_9
Caption: of DEGs is shown in Supplementary Figure S1, and all DEGs are listed in **Supplementary Table S1**  Click here for additional data file

Genes (166): ABCA5, ABL1, ACAT2, ACOX2, ADCY6, ADH1B, ADRB3, AGT, ALDH1B1, ALDH2, ALDH3A1, ALOX15, ALPL, AMDHD2, ASL, ATP5PO, BAD, BCAT1, BHLHA15, BIRC3, BLM, C5, CA3, CACNG1, CACNG8, CALM1, CCL2, CCND1, CCS, CD28, CD34, CD8A, CDA, CDO1, CHAT, CHSY1, CPOX, CREB3L1, CRY2, CTBP1, CYP2C18, CYP3A4, CYP4A11, DNMT3B, DNTT, EIF4G3, ELK1, EPN2, EPX, F3, FADS1, FADS2, FARSA, FBP1, FCER1G, FDPS, FGF5, FUCA1, FUT1, FUT5, GCNT3, GGT6, GK, GLCE, GLUD1, GRK3, GSTT2, H2AC25, HAL, HAO2, HLA-G, HSD17B10, HSD17B7, HSPG2, HYAL1, IDO1, IFNA1, IFNA2, IFNA5, IFNG, IGF1, IGF2R, INS, ITGA4, ITGA9, JMJD7-PLA2G4B, KLRD1, LDHC, LEF1, LRP2, LSM6, MAP2K2, MAP2K4, MBD4, MDH1, MGAM, MIOX, MSH3, MT-CYB, MTHFD2L, MTMR6, MTMR7, MTOR, NOD1, NOTCH1, NT5M, OR2T33, OXTR, PAK4, PANK4, PDHA2, PFKL, PGD, PIGH, PIKFYVE, PLA2G3, PLA2G4B, PLA2G6, PLCB4, PLOD1, PLPP3, PML, POLD4, POLR1D, POLR2I, POMP, PPP3CC, PPP3R1, PPP3R2, PRKCA, PRKCG, PRKX, PTGIS, RAF1, ROCK1, RPA1, RPN2, RPS10, RPS6KA5, RRAS2, SDS, SEMA4A, SIPA1, SLC2A1, SOCS5, SRP19, ST3GAL1, ST3GAL2, STON1, STX11, SUOX, TALDO1, THBS4, TJP2, TJP3, TNF, TNFSF8, TPI1, TRPM5, TSHR, TUBB3, TYMP, TYMS, UGDH, XRN2, ZMAT3
Column: Data_Sheet_2.xlsx-Table_S9-Unnamed_10
Caption: of DEGs is shown in Supplementary Figure S1, and all DEGs are listed in **Supplementary Table S1**  Click here for additional data file

Genes (167): ABCB8, ACAT1, ACAT2, ACSS1, ACTN4, ADAM17, ADH1C, ADO, ADRB2, AGTR1, ALDH7A1, ALOX12B, AOC3, APOA1, ARSG, ASIC2, ATG12, ATP6V0A1, B4GALT2, BCAT2, BLVRA, BPNT1, BRAF, CA4, CACNG1, CALM1, CAT, CCL4, CD274, CD36, CD8B, CEBPA, CHPT1, CHST11, CKMT1A, COMT, CREBBP, CSNK1E, CSNK1G1, CYP2D6, CYP7A1, DGAT2, DHFR, EIF2AK3, EME1, ERBB2, ERCC2, ETV7, EXOSC5, F5, FADS2, FAR2, FCER1G, FUCA2, FUT4, FZD1, FZD9, GALNT10, GLS, GNPDA2, GRK2, GSTO1, GSTT1, GUSB, GYS1, H2AC8, HAGH, HARS1, HERC2, HEXB, HIBCH, HK2, HNF1B, HNMT, HS3ST3B1, HSD3B7, HYAL2, ICOS, IFNA1, IFNA4, IFNG, IGF1, IGF1R, IGFBP3, IL1B, IL23A, INPP5A, ITGAL, KDELR3, KLRC1, LCMT2, LDHC, LPCAT1, MAP2K2, MAP3K5, MAPK9, MCEE, MGAM, MS4A2, MSMO1, MT-CO1, MTMR6, MTOR, MYD88, MYH13, NADSYN1, NEU1, NRG1, NUMB, OGG1, OR4F5, PDGFD, PDSS2, PGF, PGP, PIGO, PLA2G10, PLA2G2F, PLA2G4E, PLA2G6, PLCB4, PLXNC1, POLA1, POLD4, POLR2J, POLR3K, PPP3R1, PPP3R2, PRKCB, PSMD6, PTK2, PTS, RAB11A, RHOA, RIPK1, ROCK1, RPL34, RPS6KA6, RYR2, SCNN1G, SLC38A3, SMC1B, SOCS2, SPHK1, SRP54, ST3GAL1, STAMBP, STT3A, STX16, TBP, TKT, TMLHE, TNF, TNFSF13, TNFSF9, TNN, TPI1, TSHB, TXNRD1, UGDH, UGT2A1, UPB1, USP39, VASP, VEGFA, XIAP, XRCC5
Column: Data_Sheet_2.xlsx-Table_S9-Unnamed_11
Caption: of DEGs is shown in Supplementary Figure S1, and all DEGs are listed in **Supplementary Table S1**  Click here for additional data file

Paper: PMC6799077 (part 1 of 6)
